Paper: PMC11354478
Source: Rummagene, which extracts columns of genes from supplementary tables. Genes are given as human symbols even where the study used another organism, and not in the table's order.

Column: insects-15-00598.nxml-Table_2-Colony_ID
Genes (8): C12orf57 C2 C4A C7 C9 CD1A CD4 CD6
